Paper: PMC10957777
Source: Rummagene, which extracts columns of genes from supplementary tables. Genes are given as human symbols even where the study used another organism, and not in the table's order.

Column: Table_1.pdf-0-Protein_Symbol
Genes (23): BCL7C, IFI30, TOR2A, MGAT2, LANCL2, FAR1, ETV6, ITGB3, EED, COX17, VAMP5, UVRAG, USF1, RGS10, TSEN34, SDR39U1, HEXIM1, GNPDA2, THAP11, SAA1, NACA, CNN3, NCAPG

Column: Table_1.pdf-1-TGM2
Genes (26): ABCB7, SSH3, PTP4A2, SLC39A11, ECI2, RABL2B, SRSF6, AAK1, TFRC, PABPN1, CD74, MTX2, UBL5, SNX14, CDK1, XPOT, SLC35A5, LARS2, FTH1, CPD, ABCC12, RTCA, TRMT10A, TRAPPC12, RAB6D, INTS1

Column: Table_1.pdf-2-Protein_Symbol
Genes (12): PPP2CA, SNCA, NOX4, PRG2, CD200R1, BCL10, TGOLN2, CMPK2, SVIP, LST1, IFIT3, CCT6B

Column: Table_2.pdf-0-Protein_Symbol
Genes (17): DDX10, NCAPH, TBC1D24, PRSS1, PPT1, DPY19L3, PRTN3, CAB39L, SNX15, HSBP1, H2AC21, MRPL12, VWA5A, POLD1, LRSAM1, GNAI2, TSTD1

Column: Table_2.pdf-2-Protein_Symbol
Genes (26): RSAD2, ADD2, OLAH, WDR11, ANTXR2, CELF1, MBOAT7, RETN, TGFB1I1, RYR2, HBG2, SP110, DNPH1, SIGLEC14, SPPL2A, INF2, TMEM179B, CRNKL1, CYB561D2, LOC102724197, H2BC13, TTR, CDC42, NKAP, RWDD1, GNAO1

Column: Table_2.pdf-4-Unnamed_0
Genes (21): PLS3, DNPH1, LGALS8, LRP10, CARD8, MCM6, SURF1, CARM1, CIAO2B, AMDHD2, UAP1, ITGA2B, EGFLAM, NDUFV2, MAP1B, ELP4, IDI1, HBQ1, CTTN, SPARC, HSPB1

Column: Table_2.pdf-5-METTL7A
Genes (20): CDK11B, PPP1R3D, RBMXL1, PYCR3, RALA, MLKL, THUMPD1, UQCRQ, PLOD1, CTSL, MMRN1, SNRPA, CYB5R3, SF3B6, CSNK2B, NRGN, VIPAS39, RBM3, MBNL1, EIF3K

Column: Table_2.pdf-6-EIF4G3
Genes (8): EMB, RAB27B, GYPC, TRPV2, SLC3A2, CD9, TANGO2, TM9SF2

Column: Table_2.pdf-7-Protein_Symbol
Genes (31): SMARCD2, SKIC8, SKIC3, EML3, CLEC12A, ISG15, TERF2IP, NIPBL, WTAP, HES1, SIGLEC9, CBX1, PRG3, JPT2, TNFAIP8, CLC, WDFY4, GET4, HMGA1, GDAP2, SIRT5, CLEC16A, TNFAIP6, ERGIC1, PCLO, HDDC2, DNAJC1, PAF1, JAML, POLD1, IFIT2

Column: Table_2.pdf-8-Unnamed_0
Genes (15): ALOX15, NDUFA2, HIBADH, DHCR7, GFM1, PMPCA, ALG1, FAHD1, XPO6, BLVRB, CERS2, BAZ1B, AASDHPPT, ALDH18A1, PCNP

Column: Table_2.pdf-9-PDP1
Genes (21): SSH2, EXOC6, RUSF1, VPS36, TBC1D23, SLIRP, NELFE, MX1, SH2D3C, GZMH, RNASE3, EIF2B3, MIA3, SEC13, MRPS17, PITPNM1, DHX36, MRPL49, GHITM, PRPF38B, DENR

Column: Table_2.pdf-10-Protein_Symbol
Genes (14): GGH, IDH3A, PIN1, ASRGL1, VTN, RPS20, ADGRE2, MYH11, SUMO3, DDX24, RPL31, NR2C2, WNT7A, FOLR3

Column: Table_2.pdf-11-Protein_Symbol
Genes (5): C9, FLNC, CD101, NINJ1, ANP32B

Column: Table_2.pdf-12-MAVS
Genes (21): APP, IL6R, APOA2, HPS6, TBC1D24, APOB, PPP1R12C, UBE4A, VIRMA, ALB, GIGYF2, ECE1, APOA1, TMEM120A, LETM1, PAK1, ATP2B1, TF, DCAF11, SEC62, TAOK1

Column: Table_3.pdf-2-Protein_Symbol
Genes (8): LBP, FADS2, MRPL1, FNBP1L, COMMD1, FGG, SERPINH1, TIGAR

Column: Table_3.pdf-4-Protein_Symbol
Genes (8): ANO5, RANBP9, MME, DDX3Y, SULT1A1, ORM2, OXR1, BIN1

Column: Table_3.pdf-5-Protein_Symbol
Genes (13): SUMO2, EI24, CEACAM1, CENPN, PPIH, SMARCD2, KDM4B, SGTB, SDF2L1, AFTPH, CST7, TRIOBP, DBN1

Column: Table_3.pdf-6-ABRACL
Genes (27): SULT1A4, TBC1D8, MIF, RAB33A, SH3BGRL3, CCDC25, OXCT2, MYO5C, NPL, TPT1, C16orf54, ALOX12B, PDHA1, NDUFB3, ALPL, ZFHX4, DYNC1LI2, DAGLB, IFITM1, GNG5, MYADM, PIP4K2C, IFRD1, TUBA1C, PLTP, ALG1, HAPLN1

Column: Table_3.pdf-7-USP25
Genes (11): TLR1, TPP1, SRSF10, CUTA, TXLNA, C7orf25, RPS29, SEH1L, INTS5, RPL9, RPL34

Column: Table_3.pdf-8-Protein_Symbol
Genes (15): DEFA1, ATG16L2, H1-4, RBL2, NLRP1, SRC, IGSF6, NDE1, CAP2, HSD3B2, CAMP, ATAD3B, UQCC2, CRISP3, MVB12B

Column: Table_3.pdf-9-Unnamed_0
Genes (18): CRYL1, COPS8, RAB6C, GNB1, RPS5, SSR4, PDCD4, GSTM2, TMT1A, EXOC8, RASSF3, QNG1, UBE2L3, SYMPK, PTGS1, UGCG, LACTB2, PLP2
